Paper: PMC6565741
Gene lists read by software from the paper's tables and supplementary files (Rummagene). Names were converted to human gene symbols, whatever the organism studied; row order is not kept.

Column: 41598_2019_Article_44661.nxml--gene_function
Caption: DE ICT genes in DLBCL primary samples (two primary samples: 1**4**)  DE ICT genes in DLBCL primary samples from the GSE12195 dataset compared with a cohort of 5 healthy centrocytes present in the same dataset. The log2 fold change and the adjusted p-value (corrected with the FDR calculated according to the Benjamini & Hochberg method) are reported. Genes have been considered deregulated when showing a log2 Fold Change ≥2 and with an adjusted p-value < 0,01, and 42 DE ICT emerged. Transcripts from 12 genes are recognized by multiple probes, all presenting the same trend and similar FC values among each other(a) over expressed genesATP-binding CassetteAnnexinANXA2ANXA2P3ATP-aseATP2B4ATP11AATP1B1Calcium ChannelPotassium ChannelKCNJ8KCNMA1KCNS3KCNJ5Solute CarrierSLCO2B1SLC40A1SLC31A2SLC2A10SLC1A3SLC22A3SLC26A11SLC37A3SLC8A1SLC27A5SLCO2A1SLC27A1SLC7A7(b) under expressed genesATP6V1G3ATP2A3KCNA6KCNT1KCNK12SLC24A1SLC4A8SLC16A11SLC16A8SLC34A1SLC15A2SLC30A4
Genes (23): ABCA1 ABCA2 ABCC5 ATP2C1 ATP5F1E ATP5PD ATP6V0D2 DMAC2L KCNE2 KCNIP2 KCNJ2 KCNS1 SLC13A2 SLC1A1 SLC22A7 SLC23A3 SLC24A1 SLC24A3 SLC24A4 SLC26A4 SLC39A12 SLC7A4 SLCO2A1

Column: 41598_2019_Article_44661.nxml--Gene_function
Genes (30): ANXA2 ATP11A ATP2B4 ATP6V1G3 KCNA6 KCNJ5 KCNJ8 KCNK12 KCNMA1 KCNS3 KCNT1 SLC15A2 SLC16A11 SLC16A8 SLC1A3 SLC22A3 SLC24A1 SLC26A11 SLC27A5 SLC2A10 SLC30A4 SLC31A2 SLC34A1 SLC37A3 SLC40A1 SLC4A8 SLC7A7 SLC8A1 SLCO2A1 SLCO2B1
